Paper: PMC12325973
Gene lists read by software from the paper's tables and supplementary files (Rummagene). Names were converted to human gene symbols, whatever the organism studied; row order is not kept.

Column: Table_3.docx-0-Label
Genes (201): ZBTB21 ANKRD37 SULF2 PTH2 UBXN8 TRPC3 SEMA3D TNNI3 NFIC ETV6 BLVRB ATP2B2 TBC1D16 MATN2 SLC25A37 FAM181A PLEKHH3 SCN1A PCDHB9 SLC39A13 HMCES RILP TFEC FABP7 DEXI PPCS IMPDH1 NDUFB1 SLC5A6 SLC35A4 HCST SPATA33 SRD5A3 ESRRA SNCG LMO1 SGIP1 PPP1CB MPP1 FZD4 SLC16A8 CACNA2D3 LPCAT4 PRKCB SAMD9 ATP13A3 ARHGAP6 SLC7A8 PCNT RAD54B ACVR1C PPARGC1A TMEM86B LRPAP1 CACNB4 ZNF787 STAC2 APBB1IP KCNQ5 POU6F1 RGS18 PDE4A BHLHE40 CPLX1 PRKG1 SCN9A TRPM2 PCP4 SEC14L5 ISG15 DR1 PTGER4 H2BC12 SOHLH1 SCN4B IER2 IL1B PYDC1 ARHGAP18 SCRT1 DNAJC4 KCTD4 DND1 CIT MRPS6 CD84 PCSK1 CNNM1 ZCCHC17 CENPW SLA NR2F2 PFKFB2 GPR158 PRAG1 TLL1 SLC38A1 PCDH18 NCEH1 CLEC2L P2RX6 CFAP119 OTULINL GPCPD1 SFXN1 CAPZB PLEKHA6 FOSB PKIB PIM3 ATXN1 FGD5 GHR CPNE6 ANKH SCN1B ZCCHC12 XKR6 REPIN1 FAM78A ANKS1A KCNB1 ARHGEF17 VBP1 C1RL CLEC16A ZMAT4 KCNA3 ZNF677 RNASEH2A FBXO33 GPC4 KCNT1 C12orf75 MNDA SORL1 CCIN PLAGL1 ARHGAP36 CORO6 NR3C1 MX1 PCDHB16 SLC24A2 ACTN4 TIMP2 TCHH EFNA5 TAPBP NKX1-2 KCNA1 ATP10A NDUFS1 KNG1 SERTAD4 OGDHL CTIF POU3F1 SYT12 ADAM23 SLC9A1 ZCCHC18 LZTS3 GPR63 P2RY12 NABP1 SMIM14 ZNF106 HNRNPUL2 GUCY1A2 IFI27L1 ATG16L1 RRP12 TTLL11 PNKD EEPD1 OSBPL3 OSBP2 EPHB6 PLCB1 NBDY BAK1 CDC42 LMLN DHRS2 PLXDC1 KIF2A SLCO4A1 ZNF727 HR EXTL2 EIF5 GTF2IRD2 SCPEP1 CD99L2 RRS1 PSMB2 ASPNAT MYC RNASEH2C ECHDC3
